Paper: PMC137585
Source: Rummagene, which extracts columns of genes from supplementary tables. Genes are given as human symbols even where the study used another organism, and not in the table's order.

Column: 1471-2350-3-12.nxml--Gene_Symbol_UniGene_No
Caption: were found to be differentially expressed in at least 15 of 20 comparisons (Table **4**)  Genes with increased and decreased levels of expression in at least 15 of 20 comparisonsbetween 4 mutant MeCP2 expressing LCLs and 5 wild type MeCP2 expressing LCLsGene Symbol/UniGene No.NF-HALOX5CD9EGR2H2BFDMNDAIER3GAPDHHs.359719Hs.159528Hs.91662EBI2TXNIPHs.344976Hs.110080Hs.128797
Genes (10): IGFBP5, KLF5, COMP, CDH13, ITGA6, P4HA2, MAB21L1, RUNX1, PTPRF, CRIP1

Column: 1471-2350-3-12.nxml--Unnamed_0
Genes (9): IFI44, MMP3, NTN4, SLC16A7, KLF5, LTBP1, COMP, FBLN1, CRIP1

Column: 1471-2350-3-12.nxml--Unnamed_2
Genes (10): EGR2, NEFH, GAPDH, CD9, IER3, H2BC15, MNDA, TXNIP, GPR183, ALOX5
